Gene lists read by software from the paper's tables and supplementary files (Rummagene). Names were converted to human gene symbols, whatever the organism studied; row order is not kept.

Genes (9): CHEK1, EGFR, ERBB2, HDAC9, MTOR, PIK3CA, PIK3CB, PLK1, SRC
Column: v1.xml-Table_1-Primary_target

Paper: PMC3845839
